Paper: PMC9463269
Source: Rummagene, which extracts columns of genes from supplementary tables. Genes are given as human symbols even where the study used another organism, and not in the table's order.

Column: 10519_2022_10109_MOESM3_ESM.xlsx-S4_genecompare-Unnamed_3
Caption: Supplementary file3 (XLSX 21125 KB)
Genes (51): DLGAP2, LSAMP, LUZP2, ADGRB3, PCDH15, TBC1D5, SNX29, NEGR1, ARHGAP15, ZBTB20, RALYL, CLSTN2, CNTN5, ERBB4, AFF3, ST6GALNAC3, SPAG16, LRRTM4, CDKAL1, GALNT17, GMDS, PARD3, CALN1, SORCS1, CACNA1C, MALRD1, ANKS1B, NTM, CADM2, GRM8, RIMS2, MYO16, OPCML, HS6ST3, KCNIP4, PTPRM, PTPRN2, MARCHF1, SYT1, ASTN2, FOXP2, FSTL5, RBMS3, SGCZ, TENM4, TTC28, DPYD, TENM3, GRID1, SUGCT, SLC9A9

Column: 10519_2022_10109_MOESM3_ESM.xlsx-S5_gencompare_2-Unnamed_3
Caption: Supplementary file3 (XLSX 21125 KB)
Genes (6): GRM5, CSMD3, EPHA6, AGBL4, KHDRBS2, CADM2
